Paper: PMC8705362
Source: Rummagene, which extracts columns of genes from supplementary tables. Genes are given as human symbols even where the study used another organism, and not in the table's order.

Column: membranes-11-00992.nxml--CYP_Isoform
Caption: CYP isoforms (CYP1A2, CYP2C9, CYP2C19, CYP2D6, CYP2E1, CYP2B6, CYP2C8, and CYP3A4) are reported in **Table 2**  Inhibition parameters of garcinol towards eight CYPs in rat liver microsomesCYP1A2CYP2B6CYP2C8CYP2C9CYP2C19CYP2D6CYP2E1CYP3A4
Genes (8): CYP2C19 CYP2B6 CYP2C8 CYP2D6 CYP3A4 CYP1A2 CYP2C9 CYP2E1
